Paper: PMC4372331
Gene lists read by software from the paper's tables and supplementary files (Rummagene). Names were converted to human gene symbols, whatever the organism studied; row order is not kept.

Column: pone.0119383.s005.xlsx-ER-gene; pone.0119383.s005.xlsx-ER-hgnc; pone.0119383.s005.xlsx-ER-uploaded_variation; pone.0119383.s001.docx-0-Gene_Symbol
Caption: determined a score that suggests the degree of mutation deleteriousness using the CONDEL software (**S4 Table**)  Comparison of mutation deleteriousness scores between CONDEL and SIFT for all SNVs from DMGs.(XLSX)  Click here for additional data file
Genes (18): ARL6IP5 CAPZA2 CSN3 DIS3L DPP3 DYNC2LI1 ERBB2 FAM209B GLYATL3 GPR157 KRT74 OC90 OR1J2 OR52E6 PTPA RAET1E SKOR1 SLC24A1

Column: pone.0119383.s005.xlsx-PR-gene; pone.0119383.s005.xlsx-PR-hgnc; pone.0119383.s001.docx-1-Gene_Symbol
Genes (9): ARID5A CEP126 CPN1 DPP3 OR1J2 RBM46 SKOR1 WDR87 ZNF875

Column: pone.0119383.s005.xlsx-PR-uploaded_variation
Genes (9): ARID5A CEP126 CPN1 DPP3 OPRK1 OR1J2 RBM46 WDR87 ZNF875

Column: pone.0119383.s005.xlsx-HER2-gene; pone.0119383.s005.xlsx-HER2-hgnc; pone.0119383.s005.xlsx-HER2-uploaded_variation; pone.0119383.s001.docx-2-Gene_Symbol
Genes (10): BCAR1 CPAP DIS3L EPS8 GABRE SP4 TMEM131L TTC7A ZCWPW1 ZNF233

Column: pone.0119383.s005.xlsx-Grade-gene; pone.0119383.s005.xlsx-Grade-hgnc; pone.0119383.s005.xlsx-Grade-uploaded_variation; pone.0119383.s001.docx-3-Gene_Symbol
Genes (7): ADD1 ANKRD18B ANO7 GFM2 SELP SLF1 THAP8

Column: pone.0119383.s005.xlsx-Stage-gene; pone.0119383.s005.xlsx-Stage-uploaded_variation; pone.0119383.s001.docx-4-Gene_Symbol
Genes (10): AGL CDH26 CPZ GSTO1 MMP20 OGFOD3 PLEKHG6 PLPPR2 PRCP UNC45A

Column: pone.0119383.s005.xlsx-Stage-hgnc
Genes (9): AGL CDH26 CPZ GSTO1 MMP20 OGFOD3 PLEKHG6 PRCP UNC45A

Column: pone.0119383.s006.xlsx-Sheet1-Gene_Symbol
Caption: c Test scores for stabilizing/destabilizing are shown in **S5 Table**  Protein stability test results for selected SNVs using I-MUTANT 2.0, PopMusic 2.1 and CUPSAT.A mutation is defined as destabilizing/stabilizing if at least two tools give the same prediction result.(XLSX)  Click here for additional data file
Genes (9): AGL CEP126 CPAP CPN1 DPP3 GFM2 GPR157 PTPA SLF1
